Paper: PMC4721199
Gene lists read by software from the paper's tables and supplementary files (Rummagene). Names were converted to human gene symbols, whatever the organism studied; row order is not kept.

Column: 13737_2016_Article_30.nxml--mean_SD; 13737_2016_Article_30.nxml--MFI_mean_SD
Caption: Thus, we used flow cytometric analysis to identify and quantify selected immune costimulatory/coregulatory molecules (CD8**3**)  Modulation of costimulatory and coregulatory molecule expression by iv-SILHLA-DRCD83CD86ICOSLPD-L1HLA-GIL-T4CD39PD-L1/CD86
Genes (6): HLA-G, CD274, CD83, ICOSLG, ENTPD1, CD86
